Source: Rummagene, which extracts columns of genes from supplementary tables. Genes are given as human symbols even where the study used another organism, and not in the table's order.

Genes (5): GPANK1, PRB3, BAG6, CLIC1, C6orf47
Column: peerj-06-5078-s002.csv--site
Caption: Carabid species richness and activity densities.site = study sites.type: A = customary, B = plastic rim, C = V shaped guidance barrier, D = X shaped guidance barrier  Click here for additional data file

Paper: PMC6022721
